Paper: PMC5844893 (part 3 of 4)
Gene lists read by software from the paper's tables and supplementary files (Rummagene). Names were converted to human gene symbols, whatever the organism studied; row order is not kept.

Column: 41598_2018_22753_MOESM6_ESM.xlsx-ASD_vs_Cohort-Gene_ID
Caption: ASD and a fold change between the offspring with and without ASD larger than 0.**5**  Table S5
Genes (1793): PABPN1, INTS11, TSNARE1, RBM12B, ACLY, SEPTIN11, GNAS, WDR54, SCN2B, HSPA6, GORAB, SPATA17, ZNF343, SAFB, GAD2, CD276, ZFP30, LRP2, NALCN, IFI44, TM9SF3, RADX, MLST8, LAMC1, RFTN1, SGSM3, LZTS2, TNFRSF1B, HERPUD1, HAPLN2, RPL35A, HNRNPUL1, TMEM175, AHNAK2, SYNJ2BP-COX16, MMP17, HERC4, DEK, ERBB4, ACAA1, CACNA1H, DRAM2, ZBTB44, ANKRD6, PHF11, AP1S2, ZNF195, MYRF, SETD5, PHAX, ORAI2, POM121C, ZNF583, HGS, PIGP, AKAP13, UBL7, GRIP1, NTM, NT5C, PRNP, SUGP2, BACC1, FOLH1, PANK2, RELN, ANKRD18A, BCAR1, ANO7, DNAJB5, MYO1B, ITGA2, COX6C, ZFYVE1, ADSS1, GDPD3, MOB2, STAB1, FIGN, ELOVL1, ZNF224, SYNGR1, TRIP12, RIC8A, RFXANK, DERL1, ASXL1, SUCLG2, CRH, DAD1, IWS1, LCORL, RGS12, VPS13B, NRP1, DUSP4, RO60, RPH3A, ST6GAL1, CNP, PSMC6, GATD1, ULBP1, KCNIP1, PPCDC, IPO5, RIPOR2, SECTM1, RUSC2, CEP83, PDYN, NEIL1, CAPRIN2, ECHDC2, COL4A1, ICOSLG, FAP, MRC2, TYMP, HADH, COMMD1, CHRM5, PIN1, DROSHA, MAN2C1, GJB1, NDFIP2, CHPT1, LDHA, HCK, ACAT1, RANBP1, CIRBP, ID2, VGF, LRIG2, RRAD, PRKCSH, TRA2B, CXCL8, CHPF, SEC11A, XRCC6, SYTL2, REEP2, BRD9, KIRREL1, DOCK6, SIK3, OARD1, CSRNP3, MTUS1, TRMT10B, PXK, PI15, ZSCAN1, RPE, KIAA1755, SPHK1, CDK5RAP1, SPTB, CXCL16, CARNS1, CCZ1B, BCLAF1, ACSF3, SMARCC2, STK39, DMPK, ABTB1, DLG2, METRNL, FUS, N4BP2L2, MORF4L1, CTNNA1, LARP4, MXRA5, PKNOX2, RAB26, EPB41L2, RNF170, H2AC12, ATP6AP2, ARL14EP, TP53I11, SARNP, PPP1R16A, GLB1, EMX2, DDO, R3HDM1, KDM4A, TLN1, TDRD5, CYB5B, TNC, ZSCAN31, TEP1, ORC2, C1QC, METTL26, IKBKB, LRRC7, TMEM41B, TP53INP2, COMMD3, AQP9, KRABD3, DLX1, TAMALIN, HACD1, PLD4, BTN3A2, KLC1, SNX32, PPHLN1, PRSS3, EMC4, AZI2, CMC2, RGL3, ZNF317, EBAG9, ZNF236, TIA1, SNUPN, JDP2, GABRE, GLUL, PKD2, SLCO1A2, RNF220, INSR, ERBB2, KLC4, AP5S1, ESAM, REEP4, PARD3B, ZCCHC14, SETD4, TMEM186, HHATL, TJAP1, ZNF143, ITGA6, PREX1, RASAL2, CASP10, RBL1, UGGT1, AOC2, PLA1A, CBFB, POP4, TIMP2, TMEM215, GNPNAT1, ZC3H18, KCNAB1, EIF2AK3, SIGLEC10, ARK2C, PAIP2B, CAMKV, CTNNA2, PTBP3, ZNF708, FGD2, UBXN11, FBXL12, ENAH, ZMIZ2, CNTFR, TSFM, GRIK3, CANX, NFKBIZ, QRICH1, LPP, RAC1, PLD1, OXR1, SERPINE1, MICAL2, GBP2, AOPEP, CFLAR, YTHDF2, LRRC46, PRIMPOL, VIPR1, SLC14A1, MAP3K2, TTLL3, TMEM51, EFHD1, DCTN2, RHOQ, PDPN, RTN4RL2, VPS50, AHI1, IDH3B, LY96, FUBP3, PKN1, POLR2F, ADAM9, KDM7A, PGF, FUZ, ZNF318, KLHL1, ZNF827, NME2, INPP5K, DLX5, FAM227A, PARP11, DCTN1, PIK3CB, PHB1, CHD1L, C11orf96, P2RX5, NREP, SYNJ1, NOL4, NCBP2, ADCY4, FEZ2, CPLANE1, APBB2, COQ9, F3, NAV3, SAMD9, PRPS1, RSRC2, HLA-C, GMPR2, SFRP1, PDE1A, SERPINH1, SLC8A3, BANP, FOSL2, CDK18, WDR48, NR4A1, GPS2, IFI30, MVP, RAPGEF3, HBS1L, SOX13, ADGRG6, MRPL48, GCNT2, ALG8, ITGA5, ATP5MG, PITPNM2, PIP4K2A, TARS3, IDH3A, HYDIN, ARID1A, ZNF133, MTA2, S100A16, OGG1, LARS1, SPATS2, P2RX6, FCHSD1, MRPL51, EIF4H, CILK1, SEC31A, MMADHC, APPL2, SLC39A11, MRPL22, KLHDC9, AARSD1, MYO9B, LAMB2, ADRA1A, SEMA3A, PAH, FCER1G, EGLN2, CALHM2, SUN2, TCIRG1, CALCOCO2, CASZ1, ETNPPL, WDR41, CCNK, HSF4, MIDEAS, COG3, EHBP1L1, CTTN, CEP57, PICK1, SHROOM1, PER2, PRKAG1, RND1, MTA3, PABPC4, STIMATE-MUSTN1, CHFR, COL1A1, MICAL1, CACYBP, LAMC3, ICA1, RNPS1, RBM5, TTLL9, SLC10A4, ISY1, SPARCL1, FSD1L, CIITA, FABP6, B2M, PSMF1, OPCML, RHOC, SLCO1C1, PCDH8, COBL, RPL7, MCM7, ST3GAL6, ENC1, HNRNPH1, AHRR, AMOTL2, CACNA1D, VPS41, LMO7, CYP4X1, ST8SIA2, YIF1A, EYA2, MFSD12, VCP, SLC25A17, ZNF285, APCDD1, CSPP1, NSA2, CASTOR1, CLK4, ARL2BP, TNFSF10, CSNK1D, HTR1A, TMED3, MEX3D, PRC1, RDH10, CHADL, DENND6A, LGI4, ADD1, ZSCAN18, ZNF260, PSME3IP1, SEPTIN9, RIT1, NSG2, ACAP3, CEP290, GATD3, TJP2, KLHL6, ABHD3, RAB3IP, USP20, DELE1, SYNJ2, CCDC90B, PLSCR1, CSGALNACT1, HAPLN4, FBXL16, YAE1, CCNL1, GMEB2, SSH2, STK11, CDC42, VEGFA, MED24, STEAP1B, SEZ6, PTP4A2, KAT6A, ZFP37, PLEKHH1, RAB40B, TIMP1, FCGR1A, PNP, AMPH, BTG3, FBXW2, LRP3, HELQ, AIRIM, MYO6, DRG1, CD101, SLC12A8, SYPL1, HDLBP, C5orf22, TMEM144, DLG1, PJVK, C2orf66, SORBS3, ERICH1, USP28, CHTF8, GABRD, CA12, DARS1, FOXRED1, SMARCA2, RFNG, RPP40, TMEM250, GOT2, MYO1D, UNC5B, AP1AR, SPON2, CFAP43, RASGRF2, BRSK2, CARTPT, TMEM109, DES, ABHD8, EML3, KBTBD3, MBP, TNFSF13B, SDF4, TMEM106B, CARF, WNT2, ZZEF1, PPIL2, CELF3, SLC25A19, CLIP1, HNRNPDL, AQP1, FCGR2A, FAM111A, S100A10, SH3BP2, MEF2A, COL4A5, RACK1, HDX, PPM1F, VASH1, WARS2, SH3D19, SYNPR, PLD3, ZBTB20, PLEKHA8, KAT5, PLK3, NPM2, CRYAB, ELOVL7, MARCHF7, ATP5F1C, NAMPT, LDB1, ZNF180, LRRC34, NUDT22, MSR1, HHIP, LSMEM1, ADM, HELZ, FRMD4B, CFAP119, PARP12, TLR1, ALDH1A2, IRF8, COQ5, LPL, SH3TC2, USP9X, CORO1C, SNRNP70, FERMT3, WWOX, EIF3D, SLC6A17, PPIE, SHMT2, UBASH3B, FHOD3, GABRG2, TNPO3, SLC44A1, CTSC, PPDPF, AP2M1, TDRKH, SP100, GALNS, RARA, GRHPR, NMNAT3, RTKN, FAAH, LDAF1, ST18, SCAF8, KCNIP2, ACHE, LDLR, DUS3L, MBD1, CPT1C, EEF2KMT, HDGF, TRIM59, CIAO2B, DRC4, RALB, NFKB2, PPP2R1A, CLK1, TSG101, EIF4A1, GOLT1B, PTGDS, BAIAP2, KCTD20, CDKN3, SNW1, TPD52L1, TLE4, C20orf96, GSN, GIMAP4, DOCK10, ZNF490, SAMD4B, HMGCR, KIAA1217, SFXN3, TPD52, ZEB1, RELT, LAMB3, SLC49A3, FABP5, HOOK2, PNRC2, CPNE8, NABP2, APBB1, LMBR1L, STX18, CDK20, TNFRSF12A, ARHGAP15, RCAN1, CEMIP2, FBXO32, POLE3, C1QTNF4, FAM20A, TNFAIP8, GORASP1, TSPAN15, GUCY1A2, RBBP7, GKAP1, FAM222A, SNTB2, SCARB1, SNX3, VMP1, DBI, ARHGDIA, C19orf25, C1QTNF1, FPR1, BMI1, RAB3GAP1, DAAM2, CDO1, MIS12, MLEC, FBLN5, ENPP2, TCAIM, AP2A1, ZNF527, COG7, IGFBP2, TERF2IP, FAM20C, ISCU, TMEM167A, TMIE, LMO2, HS3ST4, CELF4, ERMN, PHF14, CNNM1, CPXM1, RGS4, PRMT2IP, OLR1, GHRHR, TUG1, RAB11A, KDM4C, LMTK1, NME3, FA2H, GABARAP, LCN12, ABI1, SLC38A2, GABRB2, OCIAD1, PTPRM, USP22, MYO1C, ANKRD65, ING5, KCNH3, MLH3, PLAUR, ATP13A1, CXXC4, MEPE, PAXBP1, FREM1, RBCK1, TMCO4, SLC38A1, PATZ1, APEX2, PCNX1, PEX19, FOS, ACVR1B, DNAJC13, PDE6H, CEP131, DPP8, GRB10, AGTPBP1, API5, JARID2, KMT5B, GNS, TESPA1, NBEAL1, ABHD2, FKTN, OSBPL5, ASNS, CEP78, FNTA, NANS, PPL, CLCA4, CCDC88A, YIPF4, VASP, LEMD2, CAMSAP3, ARL2, CD180, COL11A1, VIM, HSPH1, PDLIM3, NFATC4, RAB5A, PRP4K, ANKRD37, NPL, ANLN, MNAT1, CHD8, SLC2A8, RTN1, PTGES3, PDCD6IP, NDEL1, SRPX, DBNL, TAC1, CSTF2, BCAS1, DENND4B, NCK1, PXYLP1, HNRNPD, CLEC2B, ITGB1, EIF4E3, CGGBP1, TCEAL2, SSR1, GLIS3, ODR4, HOPX, MAPK7, MIX23, SPTAN1, EIF4G3, LARP6, COG8, MBD4, CCDC77, PRDM5, CCDC25, ZNF433, CA5B, UBE2B, TBC1D1, GPR37, TRHDE, BCOR, SFXN5, MDFI, FANK1, MCM3AP, CYRIB, AGBL4, CDC123, XPO6, HP1BP3, SQLE, PDE1C, PARP8, TIMMDC1, ITGB3BP, TMEM267, BOK, NOP58, LPIN2, SOCS2, CD74, FRY, DENND5A, PDE4C, DDX49, LIPE, TPD52L2, SFN, TOM1, PPP1R13L, MMS19, TXNDC15, PRXL2C, SOCS3, MGST1, SMUG1, PRKCE, TM4SF1, OCRL, MORF4L2, TRIM37, GSPT1, UBXN7, GRIA1, UXT, AKAP12, NHSL1, ARHGEF40, TTC4, SLC44A2, NKTR, UHMK1, RSKR, MEF2C, DNAJB1, MON1A, CRTC2, HDAC4, SHANK1, JPH1, MEMO1, SYNGR2, NOP16, CD69, CDK14, OSBPL3, ZNF506, RNF138, ARHGAP22, ELP3, TPM1, ACADVL, SIRT3, PRPSAP2, BMP1, COQ10A, HDGFL2, ALPK3, DPP6, NGFR, TPP2, MTARC2, DERA, SLC16A10, ADAM15, ARHGAP20, CTNNA3, RGS8, MAGI1, PSAT1, EIF3M, GRIA3, XPO5, AP4B1, USP3, MPRIP, PRMT5, YBX3, DGKA, ITSN2, GHDC, ATF7IP2, PKNOX1, SLAIN1, CCDC82, NEK9, CCNF, PTPN21, SPP1, SLC13A3, PUM1, THEMIS2, UACA, ZNF568, LINGO3, CYSTM1, STAT4, DDX60L, TMEM132A, SHC1, TMEM234, RHEBL1, ITGAX, USP54, MDM4, POP1, NRXN1, MOBP, TFPI2, EIF5, QDPR, CGREF1, RASGEF1A, CFAP20, MAP4, NDRG2, ZFYVE26, NCAM2, ANKHD1, TDRD9, MYO15B, CD46, PIGO, IFITM1, LBH, TSPAN4, CRYZL1, TPP1, PDIA6, C12orf60, EHD1, STK25, PCSK1, SMCHD1, NEK1, CC2D2A, SALL1, RNF216, ZFAND4, EMP1, R3HDM2, RASGRP3, RBM6, CES2, ADGRL3, FZD2, PJA2, ZNF414, COL4A2, SLC29A1, ASGR1, AXL, TP53BP1, TTLL5, PARP1, H3-3A, ISCA2, MAP3K13, DNA2, UBA7, ATP6V0B, FOXJ3, UBR4, TM7SF3, FMNL3, UXS1, RGS16, ARL6, MMP16, DPF1, TTC27, HEMK2, MOV10, VCPKMT, FBH1, HSPG2, SERAC1, NPR3, METTL17, FHL3, EPHX2, RNF166, CNOT7, INTS7, ENKD1, ATPSCKMT, RPS19BP1, TMEM107, HMCES, IRF9, MGST2, UFSP2, INHBA, RBM7, ENGASE, RPL17-C18orf32, ANKRD17, FAM180B, OAZ1, VSIG10, PPFIA2, TMEM273, MACF1, MLKL, ZNF644, UQCC1, PRKAG2, SH3BP4, RHOBTB2, PNKD, POLE4, TRIM22, LTAP1, C1RL, ZNF638, NLK, STXBP6, FOSL1, PTMA, CSNK1G3, ANGEL1, KIDINS220, CLDN11, GLRA3, NLGN3, SPATA6, USP32, IRF3, FDX2, NLRC5, PLAU, ASF1A, BRPF3, NECTIN1, FAM204A, ECH1, LOXL2, SCAMP4, TCF25, CPSF7, SLC12A9, CEP85L, HEXA, DNAJC17, PCK2, TOP6BL, INO80E, MYO16, SIN3A, ZMYND8, TIPARP, NT5C3B, ZNF532, DGLUCY, HNRNPC, C2orf68, EDRF1, SPOCD1, PSMB7, SEMA6D, RGS2, SLC39A14, MVB12B, CLEC7A, NUDCD3, NKX6-2, S100PBP, IKZF1, FGFR1, C5AR1, GAD1, KCNH8, SAT1, CSF3R, CNTRL, ABCF3, APLP2, MYL6, PUSL1, ACACB, TTC17, PIK3C2B, SLC5A11, FTSJ3, FAIM2, CBLN1, FXN, GALNT13, TM4SF18, PDLIM4, PCLO, DNER, SMG9, SPTBN4, SEL1L3, MFGE8, FCF1, TRIM5, ZNF738, SRGN, KCTD16, SYTL5, DDX5, STC2, SGK1, RANBP10, USP25, GTF3C3, ARHGAP45, PENK, HDAC9, OAS2, LTBP1, CAPN1, TRPS1, NFE2L1, ANKRD44, DIP2A, FGGY, NEBL, IGSF9B, GAA, CFL2, FAS, EIF2B5, GUCY1B1, MCUB, CALHM6, SUMO1, RAP1GAP2, SMAD9, SPX, ZC3H11A, ZDHHC3, CELF1, SLC2A3, APOC2, DZANK1, TAF1C, EMID1, GRAMD1C, SSPN, DGKD, TRAF2, ARHGEF7, USP47, MPEG1, YIPF3, LRRC63, PLVAP, ENPEP, RSRP1, SHFL, MAD2L2, NUMB, AGTRAP, SAMD9L, NFATC2, ELOC, ZNF766, SEPTIN8, FOXP4, TAF6, PIK3C3, BAX, SLC3A2, TCP1, HSP90AA1, AGBL5, MYH14, SLC16A3, RPL18, ADAMTS1, AUH, JMJD8, AGGF1, UBXN2B, FAM107B, AGAP1, DYNC1I2, KIF2A, USP19, RPL21, UCHL5, UQCRH, EIPR1, HSPA2, KPTN, C2CD2L, FLYWCH2, SEMA6A, SLC11A1, WDR59, TSLIG1, SPRY4, STC1, ADAMTS9, ZNF277, LRRC8A, MAP6D1, SELENOH, RAB40C, DDX19A, MAP3K6, PSMD13, SUPT5H, ADHFE1, FST, SPATA33, CHL1, ACTR3B, AP1G1, OFD1, SERP1, NFKBIE, GOLM1, SGK3, TTC13, STRN, DEPDC5, ATG16L2, MACROD2, CDK10, ZFYVE21, ITGAL, PKP4, PHLDB2, TMEM129, SVIP, DUSP18, IDH1, PDLIM5, TBC1D19, GABARAPL1, AP1M1, PRKRA, RPS23, CENPV, FES, TYRO3, LIN54, CCS, RGS1, CXCR4, NAPA, ZNG1B, ELAC2, AFMID, ERBB3, AMACR, ARPP21, TMEM165, ARPC2, THOC5, CCL2, ZBTB37, MTHFD2, HK2, AKIRIN2, KIAA1549, PTK2, SLC35D4, KDM6A, PLEKHA4, CHST10, SIGLEC1, ACSL4, MGP, HMGCS1, LIG1, KCNJ16, RAP1B, CCDC146, PPFIBP2, TSPAN7, LDOC1, TCOF1, HLA-B, GEMIN2, MYSM1, ZNF384, ZNF687, ARFGAP1, FXR1, GPHN, UBE2H, MATCAP1, AGO2, SPCS2, AHCY, SAXO6, CD68, LDHD, TRIM25, CTSS, BCL6, HDAC3, HHAT, PKIB, CABIN1, SREBF1, EPB41L4A, OLFM1, ARIH2, CCDC136, RFT1, FASTKD4, MARS1, SERPING1, RFX5, KCNK9, ADARB2, STX4, KANK2, CSMD1, MX2, RABEPK, IFIT1, GABRR2, CENPX, HBB, GNAI2, TNRC6A, ARPC4-TTLL3, ZNF276, ZUP1, RNF207, HTR7, ABHD6, CARD10, WASHC2C, SMYD3, CAPN3, ISLR, TMEM63A, PEX5L, ZKSCAN1, ADGRB2, DAPK1, SUPT6H, PCDH15, PPP1R27, OTOS, CAST, DPY19L4, MMP14, ISG20, HINFP, RASAL1, RNASE1, CD44, SLC11A2, FCHSD2, NINJ2, ANP32A, RSAD2, CTTNBP2NL, UPF3A, CNBP, PLXDC1, RBMX2, QSER1, ATP5PO, YAP1, ALDH3A2, PKD1, ATP5MK, HTATSF1, TMEM102, SCAMP2, MED16, ZNF454, GAB1, GRK6, PCYOX1L, ATP5MC2, ATP1A2, PLEKHG3, SEPTIN4, CNOT12, CUL5, FGFR2, EMILIN2, SLC26A4, SNCG, SORD, SCN5A, ANTKMT, LRRC37B, ORC3, HMGB2, MED13L, ADCYAP1, CC2D1A, TMEM45A, EGR4, DHRS3, PLEKHG5, CCAR1, EIF3E, NOP14, TMBIM1, CDKN1A, ACSM5, ALG9, DLG3, GGN, MGRN1, HM13, TAGLN3, SPMIP2, GTF3C5, DBNDD2, SND1, IDI1, FAHD2B, MRPL52, LUM, CYLD, FN3K, PAQR6, CLASRP, MTAP, CHI3L1, RBM23, ACSS2, TMC7, TFEC, STARD4, HTR4, PHYH, CYB5R3, TMEM120A, PDCD11, COQ10B, TRAF3, TMEM259, IP6K3, RLIG1, TRAPPC11, KIAA0040, M6PR, ENTPD6, MARCHF11, ITPRIP, SMARCA4, GALNT15, IFI16, UBE2G1, JAM2, RAB28, ADGRL2, FLI1, SYT5, LIPT1, CD22, EIF4A2, PSMA4, TTC28, ATOSB, NEDD4L, MEN1, MTFR1L, FAM149A, STON1, CLDND1, ATG101, G2E3, PLCB2, DHX9, LMO3, AADAT, ITFG1, RPS20, PHF21A, TM9SF1, ZFAND2A, SVEP1, PTGS2, BLOC1S6, THRA, NUMA1, OGFOD3, ZNF345, PPP1R15A, TF, TPM4, SEMA6C, HSD17B12, GJB6, OPALIN, NMB, TNNC2, PGD, UBC, PPP1R12B, COL3A1, SNAP91, STOML2, ACTR10, PEAK3, SLC25A25, MT1E, TLCD1, MFSD11, TAF1B, EIF3K, MTMR9, STX8, PFKFB3, TRIM28, ST7L, CCP110, TFEB, SHC2, PRDM1, ABCA8, SYT1, GBP3, TMBIM4, LYAR, BCKDHA, PRKCA, ADCY2, RNASEH2B, NDUFA13, DLG4, GRIK1, TLCD3A, ZNF451, CBX7, CEP162, GOLGA2, COL15A1, ZFP36, MOSPD1, CREM, WASHC5, SHARPIN, DSG3, VCAM1, C4orf54, SPAG7, DYNC2I2, RGS10, MEIS3, FYN, CCDC181, RPLP2, QSOX1, GPR68, ELP2, ERBIN, TM2D2, BACE2, FAM153A, H1-5, EDNRB, ZBTB35, TRNT1, TCN2, ENDOG, ALKBH3, HAUS2, P4HTM, ARRDC3, YJU2B, BIN3, RPGR, USF2, PSMD1, LCLAT1, IRF1, DNAJA4, NTRK3, ENY2, EPHX1, CD300A, CKS1B, UBE2Q2, SUMF2, SEPHS1, RANBP3L, NCAN, GOLM2, AIRE, ZNF664, SPACA6, CRTAP, RASGRP1, BMF, EFNA1, POP5, SIDT1, MBOAT2, JMJD4, TRNAU1AP, KLK6, RCN3, GAS2L1, ZNF428, ZNF682, DMTN, GNG7, KDSR, CSTF1, STK16, ABAT, APBB3, AHDC1, MEIS2, FEZ1, MOSPD2, FHL2, RPS6KL1, CACNA1A, HPS4, CD37, BEND4, DOCK5, CCIN, IQGAP2, U2AF1L4, DGKI, EFL1, NT5M, ZBTB46, DUSP6, PDE4B, ABCA2, SELPLG, MAGI3, DLD, FBF1, ZC2HC1A, AEBP1, DPAGT1, EMCN, IVD, MAN2A2, DAB2, GLT1D1, SPARC, CPNE6, RIN2, MTMR14, NARF, DEF8, FNIP1, AGPAT3, MS4A4A, EXOG, MYO1E, CNTN4, MAP3K14, COX20, CNTN2, THOC2, WDR74, RNFT1, COX7A2L, BABAM2, AEBP2, DGCR6L, KCTD10, MSI2, SPATS2L, BCAS3, HIP1R, RFK, ZNF875, GTF2A1, PEX16, BBS5, MRPS18C, RHBDF2, IRAG2, TSGA10, INTS8, GMEB1, SNX17, ERMP1, PSMG3, TMEM147, SNX27, RFX3, ITGB8, HSD17B4, C12orf75, SLC30A3, DRC10, BIN1, CTDSPL, CDC42BPB, HIF1AN, DDB1, CH25H, PLCE1, MYBBP1A, FN1, EPS8, RABL6, RUNX1T1, NMRK1, SCN1B, PDE4D, MT1X, NRG2, TRPT1, TMOD2, PHF23, PLP1, LHPP, TASOR2, ELFN1, KSR1, ASPA, AMFR, MRE11, CARM1

Column: 41598_2018_22753_MOESM6_ESM.xlsx-ASD_vs_Cohort-Gene_Name
Caption: ASD and a fold change between the offspring with and without ASD larger than 0.**5**  Table S5
Genes (1791): RFX5, XPO5, NEK9, SHFL, TYRO3, PDE10A, SHC1, SLC10A4, SLC12A9, TJAP1, NCAN, HMGCR, MTMR14, HEXA, LRP3, ZNF506, HNRNPUL1, H2AC12, SHROOM1, DBNL, CCP110, FCHSD1, CTSS, KANK2, OCRL, EMCN, FGFR2, TSPAN15, CUL5, GPS2, RAB3IP, RGL3, ELOVL7, CSTF1, TMEM186, PLEKHA8, ITGB3BP, FANK1, UBASH3B, CC2D1A, EDNRB, CSMD1, APCDD1, RANBP3L, PRKAG2, ENDOG, ITGA5, SMARCA4, UBA7, CDK5RAP1, CACNA1A, MYO1C, VPS41, ESAM, IFIT1, UNC5B, GKAP1, DLG1, DYNC1I2, FBXW2, GABRB2, GGN, MOBP, CCDC82, DEK, NCAM2, SH3D19, TPM1, ZNF644, UBXN2B, PLK3, ELAC2, HGS, TTC17, KLC4, PSMA4, IVD, ZNF276, GRIK3, ARPC4-TTLL3, MFSD11, MRPL22, OPALIN, GABRD, RASGEF1A, COL4A1, PAIP2B, TP53INP2, CHPT1, CYB5B, N4BP2L2, EIPR1, ICA1, HDLBP, BCLAF1, FEZ2, OTOS, PXYLP1, SERPING1, TRAF2, PRDM1, MAP3K2, FOXRED1, STOML2, PPM1F, KIRREL1, MYO1D, TNC, KLHDC9, R3HDM2, CCIN, MAP3K6, C2CD2L, RANBP1, TRIP12, PNKD, AEBP1, DEPDC5, IKZF1, CTTN, TPP1, MAP3K14, RNF216, GHRHR, ID2, CA5B, PKD2, PKNOX1, PDE6H, TMEM107, NLGN3, SPATA17, DYNC2I2, AGTRAP, KCNAB1, THOC2, TPM4, TSPAN4, SEC11A, CD101, CCNL1, AGGF1, TMIE, DNAJB5, PTP4A2, GALNT15, ZNF451, C5AR1, CYLD, DGKA, ZZEF1, SOD2, GATD3, CSF3R, ZMIZ2, MAD2L2, SLC25A17, CEP290, P2RX6, CDO1, CD22, KDM7A, CRH, EIF2B5, SH3TC2, CHRM5, RAP1GAP2, SEPHS1, CASZ1, UXS1, EBAG9, TCEAL2, ZFP37, HTR4, AIRIM, ERBB2, CELF4, OSBPL3, EHBP1L1, VPS50, NRP1, TPP2, TFEC, PUSL1, RSRC2, EIF3M, PRKCE, OCIAD1, C2orf66, CIAO2B, TRNT1, TRPT1, FABP5, TMEM63A, ZFP36, RLIG1, FAM180B, HOPX, ARPP21, STC2, TRHDE, TMEM41B, ULBP1, LRP2, PTGDS, OSBPL5, ZNF180, PKN1, ST8SIA2, CDK10, LUM, ADGRL2, CEMIP2, VASH1, PITPNM2, CARM1, SCARB1, ZNF532, UBE2G1, EMILIN2, USP19, PIGP, CRTAP, AP2M1, STARD4, SIN3A, LOXL2, TM9SF3, FN3K, RPS19BP1, SMCHD1, HDAC4, MORF4L1, CASTOR1, FOSL2, TM4SF18, ELOC, MYO1B, ACSM5, TMEM132A, GALNT13, HERPUD1, ZCCHC14, DOCK10, ADHFE1, INTS8, PHB1, AGTPBP1, FA2H, GLT1D1, DLX1, DUSP4, OGFOD3, RHOC, CENPV, FDX2, AZI2, POP5, MACF1, ISY1, ZNF345, ITGAX, AGPAT3, COL15A1, RSAD2, IQGAP2, RPLP2, DARS1, CRTC2, FBXL12, PLVAP, SYNJ2, TEP1, TTC28, POLE3, WARS2, LYAR, EPHX1, USP25, SHMT2, UQCRH, EIF3D, SNX3, SNCG, MDM4, ALPK3, TMEM234, SQLE, OPCML, RTN1, CEP57, TYMP, HIP1R, ZNF454, CALCOCO2, PPP1R16A, TTC4, LIPE, AGBL4, SLC30A3, STEAP1B, ADAM15, IRF9, DPP8, DDB1, PRMT5, RGS4, GTF3C3, STK11, DLG4, ARHGDIA, CPNE6, TMEM45A, AGAP1, PGF, ANO7, MICAL2, QSOX1, PRKAG1, EPHX2, DDX5, MED24, PARP11, CACNA1D, FN1, SAFB, DUSP18, LMO2, SUMF2, SRPX, TMEM106B, LIN54, DMTN, MEIS2, CHI3L1, OARD1, ELFN1, HLA-B, ST6GAL1, ACSL4, CHL1, FUS, ZNF285, TP53I11, ARL14EP, HSPA6, POLE4, VCPKMT, KPTN, ZBTB35, PRP4K, SMAD9, DNER, KCNH3, RGS10, RND1, FGFR1, ANGEL1, UBE2Q2, CCDC181, GAA, CLEC7A, ASXL1, MFGE8, S100PBP, RHBDF2, FBXO32, RNASE1, IRF1, COL1A1, FOXJ3, FUBP3, PTPN21, ING5, SETD4, FXR1, DLG2, DGLUCY, CD37, ACHE, TMEM147, EMP1, TMEM102, ZSCAN18, ASGR1, TMED3, GLRA3, NEK1, TFEB, ACSS2, SGK3, CBX7, CFL2, TMEM175, TAC1, GRIA3, PDE4D, GLUL, LTAP1, KIAA1217, LCORL, CYSTM1, LMTK1, ZC2HC1A, BABAM2, AXL, RDH10, PABPN1, GRHPR, LARP6, ZNF343, SERP1, ABCA8, NTRK3, ZC3H11A, HSPA2, YAP1, NFKB2, ZSCAN1, AFMID, SIGLEC1, ZNG1B, CDKN3, FNIP1, NGFR, UBXN11, UBXN7, MBP, CABIN1, CHN2, PCNX1, RGS1, NFKBIE, ABHD6, AHRR, ARIH2, SEMA6D, GORASP1, NALCN, F3, LY96, RADX, APEX2, ARK2C, FOXP4, GNS, LAMC3, SPP1, CSRNP3, UACA, TNRC6A, ADAMTS9, MMP17, LRRC34, PI15, ENAH, SCN5A, GNPNAT1, KAT5, ANKRD37, ZNF143, IGSF9B, RBM6, CIITA, ARL2, PTGES3, PRC1, UXT, MFSD12, MTMR9, CEP85L, MYO9B, WDR41, CPLANE1, AHI1, WDR74, RALB, SLC25A25, MICAL1, PRIMPOL, RBM5, TCN2, LEMD2, HHATL, GLB1, ABTB1, LMBR1L, PRMT2IP, ZNF687, FABP6, RCAN1, SLCO1A2, GUCY1B1, ARHGEF40, MEN1, HMCES, BIN1, HELZ, RASGRP1, SMARCC2, EMID1, APLP2, HSPH1, BTN3A2, LDOC1, RTN4RL2, SALL1, COL11A1, NME3, OAS2, CREM, VIPR1, PFKFB3, CLEC2B, CBLN1, PRKRA, HINFP, LRRC63, MYO15B, RPL35A, MPEG1, SLC44A2, SPACA6, CSNK1D, ITGAL, EIF3E, CBFB, COX20, DIP2A, FBXL16, MX2, EML3, GORAB, TNFRSF12A, SAMD9L, BRSK2, ZNF414, ACTR3B, PABPC4, MSR1, HSD17B12, MLKL, NECTIN1, ABAT, PCSK1, WDR48, RBBP7, AMFR, RPP40, FAM153A, CSTF2, CCNF, ATP5MG, TSPAN7, DUSP6, HOOK2, RNFT1, PKIB, SEZ6, MMS19, PHYH, PLCE1, DERA, TRA2B, ELOVL1, NOP16, QSER1, EXOG, SNW1, ORAI2, PLA1A, ZNF583, TRIM25, CD276, SPATS2, USP22, CANX, MOSPD2, BTG3, PPP1R12B, HDAC3, JAM2, UPF3A, RUNX1T1, WDR59, WWOX, PCDH8, SMARCA2, JARID2, C1QC, ZFYVE1, NEIL1, CHD1L, INHBA, C12orf60, ZNF133, DNAJB1, TOM1, ACADVL, CXCL16, TBC1D19, TXNDC15, DEF8, RBMX2, IFI30, PPP2R1A, YAE1, SFXN3, TDRKH, ANKRD6, ANKRD18A, FERMT3, REEP2, SAMD9, ANKRD17, PDE4B, VEGFA, ZSCAN31, DHRS3, CFLAR, EHD1, SYPL1, HTR1A, TASOR2, KLHL1, NDRG2, PRKCSH, ASF1A, CD46, BCAS1, ADAM9, GOLGA2, PLCB2, PPDPF, TIMMDC1, GRB10, ADCY4, UBR4, MAGI3, SLC49A3, CTNNA1, HK2, P2RX5, STK25, TIMP1, ATP6AP2, ITGA2, ANKHD1, FMNL3, MAP4, PHF14, ZNF317, SVEP1, STRN, METTL17, LARS1, POP1, CCZ1B, SIGLEC10, YBX3, INPP5K, FRY, API5, ISCU, PDE1C, MEPE, EFHD1, TLR1, NT5M, COL3A1, ZFYVE26, APBB3, ABHD3, PEX5L, LRIG2, R3HDM1, TCOF1, CNTN4, TRIM22, KIAA1549, KAT6A, MED13L, KLK6, KCNK9, ZNF527, DENND5A, HTR7, DAAM2, PLXDC1, CH25H, TLCD1, BAX, DES, DHX9, RBCK1, GRIK1, EFL1, HNRNPD, SERAC1, ZBTB37, DNAJC13, HADH, SLC38A2, GBP3, FOS, PDYN, ADGRL3, NAMPT, CSPP1, NMB, SLC2A8, RPL17-C18orf32, SGSM3, GOT2, RIN2, ENY2, GJB6, RHEBL1, CHPF, CAMKV, MCM3AP, DAD1, PDCD11, TCP1, KLHL6, MON1A, EPS8, CALHM2, MVP, NRXN1, FAP, GMEB1, SEMA6C, INTS7, BBS5, PLD3, HAPLN2, CTSC, ISG20, HDGFL2, MGRN1, CLDND1, ALG9, ADSS1, HSP90AA1, RIC8A, HS3ST4, TMC7, SLC5A11, RNF207, ERICH1, CILK1, AOC2, BLOC1S6, FGD2, RFNG, ITGA6, C5orf22, PIK3C3, DBI, DNAJA4, KMT5B, MRPL52, CA12, TTLL5, RAPGEF3, NT5C3B, LTBP1, DNA2, ALG8, POP4, ENO1, DDX49, PARP8, KIAA0040, CPNE8, SECTM1, FOLH1, UBL7, CHADL, PXK, CSGALNACT1, ITGB8, CFAP119, SOX13, BMI1, ARHGAP45, HHAT, ZMYND8, DLX5, PPFIA2, C1QTNF1, RAB40C, MYO1E, PKD1, CNBP, LAMB3, TUG1, INSR, AMOTL2, CLDN11, SARNP, SLC14A1, PSMG3, MLST8, AP5S1, IRF8, CPT1C, ODR4, SPHK1, AKIRIN2, INO80E, PRSS3, DPF1, ADCYAP1, DOCK5, NKTR, NKX6-2, ZNF428, APOC2, MEF2C, SMG9, VASP, DROSHA, ACAT1, ATF7IP2, RASAL2, CGGBP1, ZNF827, FAS, GBP2, ATG16L2, SUMO1, TSNARE1, RAB28, ELP3, SELENOH, PIK3C2B, CNOT7, HDGF, NPM2, STC1, UBC, UQCC1, AKAP12, METTL26, SNX17, SEL1L3, CFAP20, PLEKHG5, BRPF3, NLK, TMOD2, IFI44, SNUPN, STAT4, AADAT, CTNNA2, COX6C, CDK20, LAMB2, KLC1, TMBIM4, WNT2, NREP, SLC39A11, GRIA1, SMUG1, PENK, IDH3B, TNFRSF1B, TSG101, PIP4K2A, LDLR, SLC13A3, ARHGAP15, MS4A4A, ERBIN, TF, PPP1R27, LDHA, ZNF277, MGST1, ZNF384, HDX, PHAX, SELPLG, STX4, GABRE, VGF, CARD10, TRIM59, PANK2, DENND6A, FOSL1, RACK1, PLEKHH1, EIF3K, FTSJ3, ZFAND4, ZNF708, PNRC2, PSMF1, SYTL5, USP47, TTC13, GLIS3, ENC1, CHD8, BMF, USP32, CIRBP, RNASEH2B, ITPRIP, USF2, ACSF3, SETD5, AOPEP, ATP13A1, DRG1, KIAA1755, TRIM28, BCAR1, USP28, STX8, BCL6, SPARCL1, PPFIBP2, FAM111A, DLG3, MMP14, TNFSF10, GOLT1B, EIF5, NEBL, ZNF490, MORF4L2, NUDT22, RAP1B, ENGASE, UHMK1, NHSL1, PHF21A, SLC11A1, ATPSCKMT, COBL, LGI4, KCTD16, PIK3CB, IDH3A, ABCF3, SLC16A10, DMPK, SUPT6H, RABEPK, FAM227A, PDE4C, RNF170, CDK14, ATOSB, S100A16, LRRC7, MTAP, CAPN3, TRIM37, CHST10, RSKR, CCDC77, TMEM250, C19orf25, ITGB1, LRRC8A, RGS12, ACACB, ADARB2, FAM204A, DAB2, ACTR10, CCDC90B, EIF4G3, RBM23, PLD4, MRE11, SNTB2, DDX60L, LARP4, MEIS3, PRPSAP2, PPCDC, HBB, MEX3D, TAGLN3, CTNNA3, PLP1, DERL1, AHDC1, GABRR2, SLC3A2, DZANK1, SCAMP4, CACNA1H, FBH1, KIF2A, ARPC2, TTLL9, IFITM1, GALNS, ANLN, RIT1, ANKRD65, PDE1A, FCER1G, ERMP1, EMC4, SOCS3, ZDHHC3, VPS13B, KSR1, RFTN1, AMACR, DGKD, ERBB3, UFSP2, NBEAL1, TAF1C, KCNJ16, DLD, TSGA10, TESPA1, KCTD10, SIDT1, SPATS2L, MRPL51, DDO, SCAMP2, SLC35D4, NDEL1, RAB26, COQ9, MDFI, SEC31A, POM121C, MTA3, JPH1, ST3GAL6, TTC27, ANKRD44, IDI1, GABARAP, TERF2IP, SERPINH1, PSMD13, REEP4, SPARC, DGKI, HYDIN, SAXO6, EIF4A2, SSH2, SNRNP70, PGD, CORO1C, ATG101, STK39, RELT, DGCR6L, LDB1, ZNF766, MYL6, FSD1L, MAGI1, RSRP1, MCUB, PPP1R15A, ALDH3A2, PRDM5, NSG2, PCK2, ABCA2, PRNP, GRAMD1C, MRPS18C, HHIP, ZNF433, EDRF1, GPR37, TMEM267, ERMN, MTUS1, RAB11A, TMEM129, RASGRP3, TJP2, TAF6, CDC42BPB, LMO3, KBTBD3, RPH3A, CEP162, PHF11, GIMAP4, SLC2A3, TRMT10B, SLC12A8, NSA2, LRRC37B, GOLM1, IP6K3, OAZ1, CLK4, NUDCD3, METRNL, HAPLN4, FZD2, PSMB7, IRAG2, KDSR, TIMP2, HBS1L, CNNM1, NDFIP2, CARF, IDH1, PLAU, ZNF664, DSG3, EYA2, TMEM259, NFE2L1, PDIA6, QRICH1, NPR3, ANTKMT, GAB1, ZNF318, ARL2BP, AUH, AP4B1, HMGB2, CNTRL, SYNPR, XRCC6, PHF23, CD74, BMP1, ZNF568, TP53BP1, FLYWCH2, SNX27, PSMC6, C11orf96, DELE1, YIPF3, NT5C, EIF4A1, KCNIP2, TM7SF3, STK16, ARHGEF7, MMP16, RPL7, PLSCR1, CCDC136, RPS20, OXR1, ARID1A, PCDH15, CTDSPL, ZNF875, PHLDB2, CARTPT, ASNS, LIPT1, EIF2AK3, GJB1, RPGR, ZBTB46, MRPL48, TARS3, VIM, HPS4, CPSF7, AIRE, TIPARP, SLC26A4, LCLAT1, LCN12, TMEM120A, MOSPD1, TPD52L1, PARP12, ALDH1A2, TRIM5, SAMD4B, KDM6A, PTPRM, FAM149A, CACYBP, EPB41L4A, TFPI2, CES2, DAPK1, PLAUR, PMS2, LPP, CCDC146, FYN, HAUS2, PRPS1, NAPA, RELN, USP54, CD180, SMYD3, EGLN2, COG8, ADGRG6, SYTL2, EMX2, ZNF236, PSME3IP1, GAD2, TMEM144, HM13, KCNH8, LSMEM1, ELP2, BOK, HSPG2, ZFP30, SH3BP2, ATP6V0B, FAM222A, SREBF1, SYNJ1, TOP6BL, NLRC5, CLK1, BEND4, KRABD3, ST7L, HLA-C, PAXBP1, TAF1B, CLCA4, IGFBP2, GUCY1A2, TAMALIN, TNFSF13B, NCK1, PDCD6IP, MYH14, ECHDC2, PEX19, HMGCS1, NRG2, MLEC, NOL4, CCDC88A, C1QTNF4, MLH3, ORC2, NOP14, ATP5F1C, TIA1, CEP83, APPL2, SUPT5H, SIK3, NAV3, RIPOR2, FAM20A, TBC1D1, CHFR, FCGR2A, ZNF682, ACAA1, GRK6, CPXM1, BCKDHA, FCF1, PSAT1, RFK, CYB5R3, SGK1, PEX16, ATP5PO, RFT1, PCYOX1L, PTK2, MAPK7, CCNK, TCIRG1, GATD1, SLC11A2, DRAM2, MYBBP1A, ST18, CLIP1, SFXN5, GSN, MIX23, MYRF, NFATC2, BRD9, HERC4, ATP1A2, RRAD, RO60, GHDC, VMP1, FPR1, TRAF3, SYNGR1, NMNAT3, SPTAN1, U2AF1L4, ATP5MC2, CRYAB, ABI1, GDPD3, RNF220, PJVK, FREM1, GNAI2, CENPX, FHL3, EPB41L2, STON1, EGR4, ZC3H18, GPHN, C1RL, TM9SF1, NOP58, HELQ, C12orf75, IRF3, GNAS, TDRD9, FHOD3, BIN3, LDHD, RHOBTB2, ERBB4, IFI16, HACD1, AP1M1, ZUP1, ALKBH3, STX18, RPS23, TLE4, TMEM165, RCN3, FCHSD2, MIS12, P4HTM, MYSM1, M6PR, ZFYVE21, BACE2, RGS16, ADRA1A, MAP3K13, G2E3, RGS2, KDM4C, NABP2, MYO16, RPL21, SEMA6A, PTGS2, CMC2, CDC42, CCS, ZBTB44, COL4A5, SHANK1, MATR3, GMEB2, MTFR1L, ARL4AP5, NEDD4L, CRYZL1, PICK1, FKTN, FAAH, TMEM215, DCTN2, STXBP6, PTBP3, MBOAT2, NFATC4, DNAJC17, SEMA3A, AMPH, LMO7, MOV10, MGST2, PNP, SLC25A19, SIRT3, TLN1, ITSN2, RASGRF2, CXXC4, FBLN5, SP100, CLASRP, CXCR4, SUGP2, ANP32A, CGREF1, YJU2B, ASPA, AP2A1, RTKN, CELF3, AKAP13, SUN2, PIN1, CCL2, FAM107B, TMEM273, IWS1, RAB40B, AEBP2, SPTBN4, COQ5, SRGN, ZNF738, FHL2, LBH, CD44, PIGO, RANBP10, ZNF638, ENKD1, PER2, ACLY, CAMSAP3, SUCLG2, JMJD8, FUZ, SSPN, APBB1, ARL6, RGS8, RASAL1, FCGR1A, CC2D2A, GABARAPL1, MAN2C1, USP20, SHARPIN, PARP1, MOB2, KCNIP1, RPL18, HTATSF1, SYT1, ENPEP, SYNGR2, PUM1, CD69, SPX, VSIG10, GTF3C5, SSR1, AP1S2, IPO5, LDAF1, UBE2H, SLC16A3, AGO2, ZNF260, PDLIM5, CASP10, GSPT1, ABHD2, GMPR2, ARFGAP1, FST, TSLIG1, PAH, INTS11, ABHD8, GRIP1, NARF, PREX1, LRRC46, EEF2KMT, CAPN1, TPD52, BCOR, POLR2F, CALHM6, SORD, YTHDF2, UBE2B, PLD1, MIDEAS, RFXANK, ENTPD6, HEMK2, CD300A, OGG1, TMBIM1, FXN, TMEM167A, COMMD1, FAIM2, DRC4, MAP6D1, RPE, KDM4A, MEF2A, CDC123, ZNF195, S100A10, CNP, SORBS3, HP1BP3, TRPS1, TRNAU1AP, DOCK6, SFN, FEZ1, CTTNBP2NL, AP1AR, FAHD2B, PKP4, MT1E, CEP78, NUMB, H1-5, NME2, ISCA2, LIG1, SPTB, MACROD2, FNTA, CNTN2, EIF4H, PKNOX2, BANP, GPR68, FIGN, LPL, WASHC5, NMRK1, RABL6, DPAGT1, ARHGAP20, RAC1, QDPR, SAT1, HNRNPC, CFAP43, PATZ1, ARHGAP22, SLCO1C1, NANS, TM4SF1, RHOQ, AQP9, MXRA5, CKS1B, LPIN2, COL4A2, SPATA6, AQP1, IKBKB, LINGO3, OLR1, SPON2, DBNDD2, SOCS2, LAMC1, PEAK3, ADGRB2, GTF2A1, XPO6, KCTD20, OFD1, DUS3L, DRC10, CARNS1, CNTFR, SH3BP4, ZNF224, TNNC2, MYO6, PDLIM3, ITFG1, PRKCA, SCN2B, SPMIP2, NFKBIZ, C20orf96, RNF138, ATP5MK, SLAIN1, PTMA, TCF25, TRAPPC11, COMMD3, AP1G1, TMEM109, PLEKHG3, SNX32, SLC38A1, PDPN, PPHLN1, PPIE, CSNK1G3, RNF166, SNAP91, MTA2, CDK18, DPP6, GAS2L1, PPIL2, ZKSCAN1, MSI2, GEMIN2, SCAF8, MRC2, SLC6A17, HNRNPDL, RBM12B, MGP, SERPINE1, PPP1R13L, TM2D2, WDR54, PDLIM4, JMJD4, MMADHC, RARA, ADAMTS1, VCP, FLI1, ZBTB20, LZTS2, AHNAK2, RPS6KL1, MATCAP1, DDX19A, CEP131, B2M, CYRIB, HSF4, ADCY2, TNFAIP8, MBD1, SPATA33, ADD1, KIDINS220, UGGT1, FGGY, MEMO1, CYP4X1, HSD17B4, PSMD1, FASTKD4, USP9X, TNPO3, OLFM1, GOLM2, DCTN1, MED16, PARD3B, SLC39A14, THOC5, ICOSLG, NTM, TCAIM, SFRP1, GAD1, SVIP, TMCO4, SLC29A1, YIF1A, SPAG7, SPRY4, RAB5A, NCBP2, USP3, TMEM51, SHC2, RFX3, STIMATE-MUSTN1, JDP2, YIPF4, AHCY, SDF4, NINJ2, COQ10B, CXCL8, RNPS1, UCHL5, SCN1B, CDKN1A, EIF4E3, TLCD3A, FAM20C, PJA2, BACC1, GCNT2, CD68, FES, ARRDC3, VCAM1, RBM7, ORC3, COG7, AARSD1, ZFAND2A, SND1, MBD4, HNRNPH1, RAB3GAP1, HIF1AN, CAST, MPRIP, COQ10A, MCM7, ISLR, THEMIS2, HDAC9, NPL, TSFM, MNAT1, SLC8A3, GABRG2, BAIAP2, COG3, PPL, SPCS2, MVB12B, AGBL5, BCAS3, ECH1, ZEB1, ADM, PAQR6, NR4A1, APBB2, NUMA1, COX7A2L, CAPRIN2, RUSC2, ACAP3, H3-3A, SLC44A1, RBL1, FBF1, HCK, MT1X, SYNJ2BP-COX16, ETNPPL, ENPP2, CNOT12, NDUFA13, TDRD5, GNG7, CELF1, EFNA1, SPOCD1, MTHFD2, SYT5, MAN2A2, THRA, LHPP, CCDC25, STAB1, PLEKHA4, TTLL3, CHTF8, C2orf68, CCAR1, TPD52L2, FRMD4B, DENND4B, PCLO, DPY19L4, ACVR1B, WASHC2C, PRXL2C
